Paper: PMC4522231
Gene lists read by software from the paper's tables and supplementary files (Rummagene). Names were converted to human gene symbols, whatever the organism studied; row order is not kept.

Column: v1.xml-Table_1-Down-regulated_target_genes_associated_with_up-regulated_miRNAs
Genes (17): L1CAM, FHL1, LDHA, DDX17, CARS1, NEFL, HUWE1, TFRC, IRS2, VAV3, AKAP12, ABCC5, CEBPB, STXBP1, CTSB, BCL2L1, LMO3

Column: v1.xml-Table_2-Gene_Symbol
Genes (15): BCL2L1, HUWE1, RARA, STXBP1, ESRRA, AKAP12, NEFL, CTSB, L1CAM, IRS2, TFRC, DDX17, CEBPB, ABCC5, VAV3
